Paper: PMC10880238
Gene lists read by software from the paper's tables and supplementary files (Rummagene). Names were converted to human gene symbols, whatever the organism studied; row order is not kept.

Column: 12884_2024_6273_MOESM1_ESM.xlsx-Sheet1-Unnamed_2
Genes (450): IARS1, ABCF2, RCL1, STMN1, EIF3J, HDLBP, STAT1, TPM3, COL5A1, LPP, ARAP3, MEF2D, SPTB, SPCS1, ENY2, VEPH1, AP1G2, DIP2C, EHD3, PHLDB1, PCNT, HEXIM1, DHTKD1, PSMC1, ANK2, SLC34A2, COL6A2, CRABP2, HNRNPM, LUM, TTC12, GOPC, GNG2, MTMR9, LTA4H, ABCA1, PGM5, LSM14B, RRS1, G3BP1, DLAT, TOP2A, RPL6, CWF19L1, SCAMP3, BLOC1S6, NSUN2, NID1, CARD9, ATAD2, MATR3, SNX2, ZC3H14, TUFM, COG5, MRC2, DDX6, UBAP2L, KDM3B, OGDHL, PHB2, KPNA2, RPS20, VPS45, HMGN3, VPS51, PCOLCE, CRYM, GLT8D1, KCTD12, PCBP2, GTF2A1, FKBP10, ALCAM, MAP1A, PFKFB4, HP1BP3, COA4, SEC31A, STRA6, FBP1, ESRRA, PTGS1, RBM12, RAB22A, APOL2, NAP1L1, PAM, PDLIM5, TJP2, TSPYL5, BCAP31, EPB41L2, ACSL1, SNRNP200, TIMM10B, TXNIP, WIZ, P3H1, MAN2A1, MARVELD1, NONO, HDGFL3, RAB8A, HNRNPR, OGN, ZC3H15, TUBA4A, UBL4A, PTPRM, CAT, TSG101, ALDH1A2, CBR4, DDX47, H1-3, ABRAXAS2, EVL, RPS14, SRRM2, TGFB1I1, TXN, MRPL54, SPG7, GBA1, SDSL, VCAN, TRIP6, PAPSS1, EIPR1, ERP29, RPL10, ARHGAP1, ACSS1, AUH, RBM17, AP2A1, HNRNPC, VWA5A, PWP1, AGPAT5, NIF3L1, SF3B3, PLSCR1, CAD, BTAF1, MAT2B, TBK1, RPS3, TRIP12, CEMIP2, NCK2, TARS2, FDXR, SNX24, YIPF5, KNTC1, SNRPC, NDUFV3, ACAT1, DDX3X, NDUFAB1, NCOR2, MFAP2, PTGES3, POFUT2, PTDSS1, ACOT7, SMARCD2, CNN3, TCP1, TTPAL, ACE, TPP1, SNX1, ENPP4, ACTR1A, MACO1, AIF1, RPS12, DHX29, PABPC1, LYAR, PPIB, RPL19, XPOT, EPPK1, PPWD1, FUBP1, PODXL, PDLIM4, MCM3, NHP2, GOLM1, RPS9, ENAH, NAMPT, GLIPR2, PCBP1, PABPC4, LARP1, ETFDH, NIT1, ZC3H18, RAB3GAP2, EIF3C, RPL4, TMEM68, RP2, BRAT1, CCT6A, RPS27, SNRPA1, EEF1D, RCC1L, HNRNPDL, INTS2, TIA1, EXOSC9, TNC, NAB2, CYTH1, EIF2A, POTEI, ABCC3, IDH3G, DNAJC5, ABCF3, TUBA1A, MGAT1, NDUFA7, ASCC3, HDAC1, ARCN1, MDC1, SAR1A, P4HA2, TGOLN2, TAF6, MCM5, CCT3, CYP1B1, COIL, CKB, CAVIN1, PLCG1, CEACAM1, BAG3, ANGPTL2, CLYBL, CALU, NT5E, LETM1, EPN1, RPL14, OSBPL8, SF1, EIF2B5, MCM7, RPL27, PAPOLA, MXRA5, TTLL12, CDH13, DHX36, EPB41L3, NDUFA8, MED23, RBPJ, EXOC5, CNN1, BGN, MGMT, CROCC, SLC8A1, SLC27A6, NDUFA12, RPL30, AAGAB, SON, TMEM205, THRAP3, ITM2C, TBCEL, KRT86, AIP, USP48, GNG4, TARBP1, UFD1, SNAP23, NUP43, SF3A3, CUL9, SF3B6, PSMD13, G6PD, KLHL9, LIG1, GET4, CD44, PARG, TPD52L2, MAGED2, MCM2, CADM4, EEF1G, MRGBP, SSR3, TRAPPC4, NAA40, ADNP, CHLSN, GLRX3, MRTO4, NUCLEOLIN, MRC1, IER3IP1, RTN3, DCLK1, COL4A1, SUPT16H, PTGR1, RAB6D, NDUFAF1, TGFBI, EPCAM, RPS25, DHX38, ACACA, POLR1A, AP2B1, STT3B, SOX17, CCT5, APP, CSDE1, SERPINA3, EIF2AK2, EIF3I, POSTN, HMGA1, SLC35B2, ATM, IQGAP2, FUS, FHIP2A, CHST14, PCM1, ALDH2, CCT8, NPIPB5, CPNE1, LAMB2, COL6A3, PDLIM7, YBX1, ALYREF, RANBP9, CNOT10, EIF4G2, RIPOR1, DCN, MTRF1, ASCC1, TAGLN2, DDX21, RBM42, CELSR1, RBMX, DPYSL2, ITIH2, NCOR1, GPAA1, COL6A1, ARMCX3, RTF2, MCCC2, ALB, PRSS8, ORMDL2, SCOC, COL12A1, PYCR1, P4HB, CYB561D2, RAB11B, PALLD, PRRC2A, PKM, STK39, SPTLC2, EMC4, EEF1A1, CDV3, CNTN1, PPM1A, EIF4G3, RBPMS, TXNDC12, SDK2, LBP, GATD1, COPB1, MEIS1, PNO1, DNAJA2, LOC102724023, AGR3, HSPA2, PRDX2, DHRS7, IGBP1, CSNK1D, USP5, NAT10, KPNA6, H2AZ1, TMEM26, ABHD16A, PDCD5, DDX1, ATP1A1, UBXN7, IMPDH2, FBN1, LMF2, GCDH, CNOT3, ATRX, TUBB2B, TSPAN15, RPS11, RPS2, SLC25A20, ATP2A3, BZW1, PPP1R8, STRAP, ALDH18A1, DBN1, INTS9, EPHX2, HSPA13, CIZ1, ARHGEF1, RPLP0, CD2BP2, PRRC2C, DNM1L

Column: 12884_2024_6273_MOESM1_ESM.xlsx-Sheet1-Unnamed_5
Genes (443): GLIPR2, PYCR1, P4HB, PRSS8, CYTH1, EIF2A, WIZ, MRC2, EIF2AK2, PPM1A, HNRNPC, SDSL, APOL2, USP48, MGMT, P4HA2, TUBB2B, SF3A3, PODXL, UBAP2L, CWF19L1, FKBP10, IARS1, ARAP3, RPL4, LMF2, EIF2B5, INTS2, RPL14, DDX21, BGN, ACAT1, IDH3G, AIP, PTGS1, SOX17, TIA1, STK39, PCNT, RBPJ, NT5E, MAN2A1, TARBP1, COIL, HNRNPM, ABRAXAS2, SNRPA1, OGN, YBX1, PRRC2C, SUPT16H, LIG1, MAT2B, HNRNPR, DCN, RP2, SCOC, ARMCX3, TRIP6, NDUFA12, ESRRA, HNRNPDL, TUBA1A, EMC4, TSPYL5, AUH, MCM5, RAB22A, NCOR2, ZC3H14, FUBP1, VPS45, LETM1, NDUFV3, SNAP23, EIF3C, PALLD, PDLIM7, ALB, P3H1, TSPAN15, SPG7, RANBP9, GCDH, PDLIM5, PAM, TRAPPC4, ANK2, RPS25, SLC25A20, ACACA, THRAP3, CCT6A, COL6A2, SF3B6, EPHX2, PSMD13, TSG101, EHD3, FHIP2A, OSBPL8, AP2B1, BRAT1, TCP1, ARHGEF1, ITM2C, ETFDH, PSMC1, POTEI, ALCAM, PAPOLA, CDH13, TXNDC12, SLC34A2, TXN, ATP1A1, MCM2, UFD1, DNAJA2, CIZ1, CAT, AGPAT5, DHRS7, CELSR1, TMEM68, EVL, TGOLN2, PCOLCE, EPB41L3, MAP1A, CROCC, DHTKD1, NIF3L1, MTRF1, CEMIP2, CBR4, PABPC4, RBM12, TAGLN2, GNG4, PLCG1, XPOT, CPNE1, RPS3, SNX1, SSR3, LUM, SLC35B2, MRPL54, MRGBP, TTC12, DLAT, FBP1, NAT10, ERP29, TUBA4A, CLYBL, ASCC1, FDXR, TIMM10B, DDX6, KPNA6, PNO1, GLT8D1, CKB, CNN1, RPS11, RPS12, RPS9, RTF2, DNAJC5, RIPOR1, PLSCR1, SNRPC, SF3B3, TGFBI, EIF4G2, LBP, INTS9, AAGAB, MTMR9, STMN1, PFKFB4, SF1, EIPR1, FUS, TBK1, MGAT1, ACSL1, ENAH, TPD52L2, RCC1L, MRTO4, BTAF1, NUCLEOLIN, AP2A1, CARD9, H1-3, YIPF5, PCBP1, PABPC1, NID1, PHB2, RPL30, SPCS1, VCAN, ATRX, FBN1, TOP2A, GET4, RAB6D, PWP1, CDV3, DHX29, PDLIM4, RAB3GAP2, CAVIN1, ATM, NDUFA8, ADNP, CYP1B1, CRYM, GBA1, SMARCD2, PGM5, POSTN, ABCF2, EEF1A1, PKM, SEC31A, ALDH2, CNOT10, BZW1, MFAP2, CYB561D2, SAR1A, BLOC1S6, RPS27, ALDH18A1, MATR3, PAPSS1, NONO, TBCEL, MRC1, AIF1, TXNIP, APP, RPS2, SERPINA3, STRA6, HMGA1, RPS20, GLRX3, LARP1, RAB11B, RTN3, VPS51, ARHGAP1, COL6A3, DHX36, MCM3, NDUFAB1, TTPAL, CCT3, NDUFA7, ABHD16A, ITIH2, STAT1, ARCN1, BAG3, KNTC1, PHLDB1, DDX3X, RPLP0, LPP, MDC1, PTDSS1, EIF4G3, NUP43, COPB1, NHP2, CRABP2, ANGPTL2, TUFM, IGBP1, PTPRM, KDM3B, COL5A1, CNOT3, USP5, STT3B, LAMB2, SNRNP200, PPIB, RRS1, COG5, PRRC2A, HDGFL3, HEXIM1, ENPP4, NCOR1, LTA4H, CAD, GOLM1, CD2BP2, PCM1, HDLBP, TGFB1I1, RCL1, SPTB, ATAD2, CUL9, DDX47, TRIP12, KPNA2, EPN1, AP1G2, PDCD5, RPL19, CADM4, DBN1, TPP1, EIF3I, IER3IP1, RBMX, PARG, NIT1, ACTR1A, GATD1, PPWD1, RBM17, DIP2C, COL4A1, COA4, BCAP31, PTGES3, PTGR1, ZC3H15, SLC27A6, CCT5, MARVELD1, COL12A1, MCCC2, SDK2, TMEM26, SON, STRAP, TJP2, HDAC1, TTLL12, SRRM2, DPYSL2, CHST14, PCBP2, ABCA1, RPL27, ZC3H18, DNM1L, NCK2, SLC8A1, NSUN2, ACOT7, CNTN1, DHX38, ALDH1A2, SPTLC2, TPM3, MACO1, NAMPT, COL6A1, EEF1G, UBL4A, ACSS1, VEPH1, GNG2, SNX24, ALYREF, HMGN3, NAB2, MCM7, IMPDH2, EPPK1, HSPA13, CD44, ASCC3, CEACAM1, ABCF3, VWA5A, MED23, POFUT2, LSM14B, RAB8A, GTF2A1, UBXN7, EPB41L2, EEF1D, SNX2, OGDHL, NAP1L1, IQGAP2, AGR3, DDX1, EXOSC9, NDUFAF1, ACE, CHLSN, EXOC5, ENY2, TNC, PRDX2, RBM42, EIF3J, GPAA1, HP1BP3, TMEM205, HSPA2, RBPMS, LYAR, CNN3, MEF2D, DCLK1, RPS14, EPCAM, TAF6, RPL6, POLR1A, ATP2A3, ABCC3, CCT8, RPL10, KCTD12, G6PD, CSDE1, SCAMP3, MAGED2, TARS2, G3BP1, PPP1R8, MEIS1, GOPC, CALU, MXRA5, NAA40

Column: 12884_2024_6273_MOESM3_ESM.txt--autophagy
Genes (221): ATG4D, TSC1, ITGA3, EIF4G1, FKBP1B, CAPNS1, FOXO3, PEX14, PIK3C3, GRID2, P4HB, HIF1A, BECN1, PRKAB1, CFLAR, TMEM74, MAPK8IP1, TUSC1, DLC1, MAPK1, MAPK9, NRG1, ATG5, ITGB1, ATG7, NFE2L2, BCL2, RELA, CD46, CDKN1A, PEX3, MAPK8, SH3GLB1, VAMP7, ARNT, NCKAP1, MBTPS2, MLST8, GABARAPL2, ATG2A, RAC1, CANX, BID, HSPA8, ATF4, MAPK3, NLRC4, VMP1, EEF2, CCR2, BAK1, NAMPT, CHMP2B, ZFYVE1, RAF1, RHEB, ATG16L1, MAP1LC3C, NRG2, GRID1, FAS, VAMP3, CTSD, EDEM1, ULK3, ATG2B, MAP2K7, EIF2AK2, TNFSF10, AMBRA1, APOL1, BNIP3L, PRKCD, GOPC, CASP1, RAB7A, CASP4, PTK6, MAP1LC3A, HDAC6, ITGA6, KIF5B, GAPDH, SIRT2, UVRAG, PEA15, ATG9A, PRKCQ, HGS, WIPI2, IRGM, WDFY3, ATG9B, CDKN1B, WDR45, ERN1, CAPN10, ATG101, EIF4EBP1, BNIP1, RPTOR, CAPN2, ST13, MTOR, GNAI3, KLHL24, ATG4A, IKBKB, RUBCN, TP73, EGFR, SAR1A, ATG14, ATG3, FOS, CLN3, CDKN2A, ERO1A, IFNG, SERPINA1, SESN2, CASP8, BAG3, ATG16L2, ATIC, ULK2, ERBB2, SUPT20H, ATG10, MYC, CAMKK2, LAMP1, CCL2, RAB5A, DAPK2, ARSA, CALCOCO2, NPC1, ITGB4, BIRC5, FADD, TBK1, GABARAP, BAX, BCL2L1, VEGFA, RAB1A, DRAM1, PIK3R4, PELP1, NBR1, WIPI1, RAB24, TP63, SPNS1, DAPK1, RAB33B, PRKN, EIF2AK3, SQSTM1, FOXO1, CAPN1, RGS19, DNAJB1, TP53, IL24, WDR45B, CXCR4, ATG4B, RAB11A, NAF1, DDIT3, CHMP4B, PRKAR1A, ARSB, GABARAPL1, CTSL, MAP1LC3B, ATG13, NRG3, SIRT1, CX3CL1, HSPA5, CTSB, TM9SF1, PINK1, STK11, NFKB1, RB1, GAA, NKX2-3, TSC2, SPHK1, PPP1R15A, DNAJB9, BNIP3, FKBP1A, LAMP2, PTEN, ATG4C, ULK1, BAG1, ITPR1, RACK1, ATG12, HSPB8, HDAC1, IKBKE, PARP1, EIF2S1, USP10, TP53INP2, HSP90AB1, EEF2K, ATF6, MTMR14, CASP3, RB1CC1, RPS6KB1, BIRC6, DIRAS3
